Paper: PMC4213955
Source: Rummagene, which extracts columns of genes from supplementary tables. Genes are given as human symbols even where the study used another organism, and not in the table's order.

Column: bcbcr-8-2014-135.nxml--GENE
Caption: in cell cycle checkpoint-related processes, and the rest are involved in DNA repair pathways (**Table 1**)  qPCR-array based gene enrichment analysis was performed to verify GSEA results. Table shows 10 genes with significant changes (p value <0.05) between T47D cell populations depleted of RAD51B and control post HU treatmentCHEK1CHEK2DDB2FANCD2FANCGFEN1MRE11ARAD1RBBP8UNG
Genes (10): CHEK2, CHEK1, DDB2, RAD1, FANCG, UNG, FANCD2, FEN1, MRE11, RBBP8
